Paper: PMC12035649 (part 2 of 2)
Source: Rummagene, which extracts columns of genes from supplementary tables. Genes are given as human symbols even where the study used another organism, and not in the table's order.

Column: CTM2-15-e70319-s013.xlsx-Research_to_compare-Zhang_M_2021
Genes (1758): UBE2V2 PRSS3 TBL1XR1 FHL2 EIF4A1 AKAP13 NFIB ATRAID ACTR3 AKR1A1 PSMD3 MYADM APOL1 HNRNPM BEX2 RRS1 DARS1 NUDC RPA3 SYAP1 NDUFA9 TRIM31 OAT FAM3C CCT6A INSIG1 SNAP23 CHP1 RAB11A NMB EBAG9 PSMB6 BPTF ACSL5 CHD7 UQCC2 COX7A2L LDHA THOP1 NAXE VPS28 LGALS4 POLD4 MLF2 LYRM4 TNNC2 PPP1R15B HSD17B12 TKT EIF3I TRAM1 EAPP RPS2 TM4SF1 VSNL1 C1GALT1 TONSL EIF2S1 EEF1B2 PUF60 TXNRD1 ERG28 HMGN3 RPAIN RAB1A LYZ HNRNPF SLC2A8 AIG1 ARRDC1 NDUFA3 TEX264 PDLIM1 EFNA1 AZGP1 PSMC5 TJP2 EPS8L3 MT1E SQLE PSMD14 POLE3 ZBTB7A SEC62 EIF1AX ATP5MC1 ENY2 SEZ6L2 TMSB4X PPP4C ZG16B NME3 DDIT3 PGRMC1 AMD1 SUMO2 RHEB PAPOLA P4HB ANKRD11 KCNK1 CDK4 RNASET2 AKAP9 CXCL2 SPAG9 PHPT1 MGMT NEDD8 TMEM219 OLFM4 UCHL3 ECHS1 SERP1 MSMO1 MT1H PPP1R15A CISD3 SF3B6 KRTCAP3 LIPF LPIN1 TMC5 AK1 AGAP2 RBBP6 CLDN7 MAL2 SPINK1 SDCBP PEX2 CD47 LEFTY1 BTF3 CHMP2B UQCR10 EPN1 COMMD6 CD164 HLA-DQB1 GIPC1 HAX1 CD68 RNF213 ESPN HEBP2 SELENOH PCK1 ITPA MMADHC NAP1L1 ITM2B CXCL1 CALM2 GFER YBX3 SOD1 ZFP36L2 UGCG RTRAF AKR7A3 GPRC5A PAFAH1B1 DECR1 SCGB2A1 TRIB1 HMGCS2 CISD1 HLA-E RNASE1 GHITM SRP14 ALG5 IRF2BP2 EIF3J DYNLT1 CDKN1A NCOR2 MLF1 COA4 CD9 H1-2 MEP1A HMGN1 SH3RF1 PHF14 ENSA CHCHD3 HMGA1 UBE2E3 NSRP1 MRPL14 CPNE1 DUT ARHGAP5 IMP3 NAA20 MGST1 ITGAV FASTKD1 EIF5B IFITM2 LIPH MUC5B ZNF503 MRPL55 AKAP19 UROS SNF8 ARL6IP4 NHERF1 MRPS6 EMG1 RAMP1 CHMP5 TPD52L1 NKD2 CHPF ARL14 KRT10 COPB2 ATRX KRAS KLK10 PLEKHA5 OCIAD1 SULT1A1 AOPEP ZC3H15 APBB1IP ECHDC1 PARD6B THRAP3 MRPS34 MYL6 NDUFB4 CASC3 TIMM9 C11orf58 TMX2 ARF4 EIF4G2 SLC40A1 SLC17A9 FAM177A1 TMEM141 NDUFS5 DCTN2 CTSE NUCKS1 LY6E GSN FTH1 CCT7 CFD B3GNT7 ANXA10 CREB3L3 BRD9 MEA1 ESF1 DEGS2 LAMC2 MACROD1 PSMC3 TMED10 SLC44A4 PHLDA2 ANXA4 C4BPB ESYT2 MYCBP2 MAGOH RPL31 MED30 MRPL13 TFPT CLDN4 MRPL20 ERN2 CHD2 ARMC10 PTPRK LAMTOR4 C1orf35 PLIN3 RGS10 SURF1 TAX1BP1 DDRGK1 PHGR1 MDK PRXL2A MICOS10 MT1M TMED3 ANP32B EIF3D HSPA5 ZFC3H1 FAU TFPI PPDPF CHP2 MRPL36 MLXIPL ATF3 MGST3 LEMD1 SRSF9 SH3YL1 RNPS1 FCGBP HNRNPH2 NDUFA8 ITGA6 TM2D1 CHMP2A KLHL23 PKM LTAP1 MPST GLRX RSL24D1 NDUFB5 CCL28 EDN1 ZNF75A AKR7A2 LUZP1 CYC1 MRPL51 MTMR11 NFKBIE FRG1 PIP4K2C NME1 ARID4B CYCS CLU RAN MBIP HAT1 CTSS GGCT TMEM123 SMS CHCHD1 PLAUR CDX2 TXNDC12 AHI1 BBLN PI3 TERF1 COX7B NEDD9 CIRBP DPM1 PSMB8 EIF1 PRDX3 EIF3G CHIC2 TCEAL9 C12orf75 MRPL3 GNG5 DDR1 EPHX2 LARP1B MDM2 ID1 NSD3 HTATIP2 CSNK2B BEX3 CKS1B DYNLRB1 PEBP1 RHBDL2 CLDN3 SDF2 PMM1 TCEA1 PTGES2 SDHB BRD4 SLPI PUM1 PPIB AUP1 ANP32A CTSH SLC4A7 YME1L1 AREG APRT TPPP3 NDUFAB1 TMEM176A CD59 NDUFB1 TRMT10C TXNIP YWHAZ ACTG1 TM7SF3 XRCC5 TMEM256 SAT1 NDUFA1 YWHAQ CAPZA1 HNRNPK CXCL16 ABHD2 CYP3A4 SCFD1 AP2B1 HLA-DRB5 PSMD4 NOC2L EFNB2 TSPAN15 RTN4 RPN2 CRIP1 SNU13 CA1 SAP18 DENND10 BRD2 REXO2 RNF10 CD151 PARK7 FIBCD1 TMEM45B ORMDL1 ATP5F1D RBIS ZCCHC17 UBE2R2 CBR1 HSP90AA1 POLR1C KPNA6 NDUFB9 GFUS HPGD TMCO1 POLR2L HSPA8 EMC6 SPINK4 CDC42 ALDOB NAB1 H1-0 PPIG COX5A MCL1 TALDO1 KRT17 TOMM20 PSMG2 LAMB3 ESD NDUFS8 MCUR1 ACO2 RAD21 GNA11 REG4 CALR PSMA1 MIDN EIF2S2 EIF3E NUPR1 TP53I3 FAM162A CALM3 SYT8 PSCA SNRPG TATDN1 TSPAN3 LIMA1 CD63 CYBA WDR72 H2AZ1 CHCHD10 ANPEP SMARCA5 MLEC NDUFV3 SLC67A1 EBNA1BP2 LMO4 MSMB KRT20 MYO7B CFAP97 S100A11 TMPRSS2 GJB3 KTN1 MANF PTGR1 NOP58 TMBIM1 PSMF1 ALDOA ISG15 IMPA2 ERGIC3 DGAT1 TESC HLA-B NICOL1 DUSP4 MAP3K20 LACTB2 CYP2W1 SNRPD2 MRPS35 MRPL48 LRATD1 GID8 ARPC1B PSMB1 MRPS10 TRIAP1 ABCC3 CIDEB PIM1 SELENOS NFKBIA IFI6 CLTA GSTK1 PPARG ADAM17 TSPAN31 LAD1 LSM2 DUSP23 TMEM50A GTF3C6 PSMA6 YOD1 AKR1C3 NXT1 SLC39A4 PSMD11 MTTP NSMCE1 EIF3B MAGED2 PDIA6 ZG16 TSTD1 TAF7 SERPINB5 ULBP2 FH PARP1 KLF5 BHLHE41 SNRPF PCBD1 FKBP4 ATP1B1 KLK1 ANXA11 NUP107 REXO4 CA9 FCGRT NDUFS2 RAMAC PLSCR1 FDFT1 SUCLG1 MPC2 GTF2H5 FAM3D COPS5 PPA1 TRIP6 MRPL50 SET PLP2 ITPKC CT83 TNFRSF14 MORF4L1 POLR2F AMN EID1 CCDC167 ZBTB43 CDKN2A ECHDC2 C22orf39 TFG DEK TSPAN13 STXBP2 HIGD1A SLC6A8 PYCR1 EEF1A1 YEATS4 ANKRD12 LAMA3 NPC2 LIMS1 JCHAIN DPM2 EMC3 ATP6V1G1 NDUFS6 NPM1 EPS8L2 SF3B2 WDR24 HLA-A NDUFA10 SLC52A2 ARPC1A EFHD2 ARPC3 MBD6 NDUFC1 PNISR SYPL1 ISG20 VSIG1 CNPY3 HIGD2A VSIG2 PDIA3 RANBP1 PSMA7 SLC6A19 ADISSP TMEM87A HERC2 MUC17 APOC3 CLDN15 YIPF4 NDUFA13 RAB2A APOB NPM3 P3H4 ARGLU1 GLRX3 CES2 ZFAND1 NDUFA6 CAP1 ENC1 XAF1 PSMD8 MTHFS VPS37B COA3 UBXN4 RSBN1L U2AF1 EIF5A FOXP1 FOSB GPX2 C1QBP CFAP298 DNAJC3 DNMT1 CAPZB IL1R2 SON TXN2 ITGB8 MUCL3 REG3A EIF5 MXD1 CBX3 SPTSSA SPTBN1 ANP32E RSL1D1 MTCH2 SEC61B ATP5MC2 COX7C ZFTRAF1 NUCB2 NBEAL2 CLIP1 IGFBP2 ISCA1 GNL2 PCLAF TST GALNT1 PSAP TRPM4 WDR43 ILF2 GPR160 CKB RBPMS PRDX2 COX6B1 KARS1 FASN ARPC2 SH3BGRL3 APH1A RSRC2 IGF2BP2 PGC PLAAT4 VPS35 RAD23B DDX46 CHCHD2 TGIF1 HACD3 RAB11FIP1 ZC3H12A SCD MAP2K3 CSKMT HES1 ENOSF1 MIF MRPS26 BTG1 LY6D CREB3 CKLF RDH11 BBC3 PNN FABP2 GLO1 RNMT TOMM7 YIPF3 AHSA1 SLC12A2 DMBT1 CXCL17 CLDN2 CCNI GKN1 SOD2 AK2 EMC2 MYL12B CYP4F12 SCCPDH MS4A8 RAP1B SLC25A6 CSTB EIF4A2 MYC NFE2L2 SUMO3 C6orf132 RACK1 AKR1C2 PMEPA1 KRT19 FXYD5 GPX1 DAD1 ONECUT2 NUDT1 ZC3H13 ABHD17C PGD PRDX4 RCAN1 ABHD14B MEAF6 SKIL HMG20B ZNF830 ENAH HLA-DMB ARMCX3 SYNE4 HINT1 GSTO2 NUTF2 GNPNAT1 NBL1 ATP5PF MAP3K13 WDR45B GCC2 ATOX1 PPP1R14D SELENBP1 SMC5 NQO1 PDIA2 PRPF38B DHRS11 NTPCR SERPINH1 CKAP4 LGALS3 COXFA4L3 ACTR2 CFL1 COL27A1 VAPA CRACR2B WDR12 MT1X DDOST SPATS2L ADAP1 GORASP2 MRPS18B TIPARP S100A10 IDH2 FTL SMDT1 CCT4 CDH1 EFNA3 DYNC2I1 BST2 CAVIN3 ANXA1 TCIM MKKS TMA16 AP3D1 TPM4 METTL5 ATP5F1C RAB25 ITM2C PPCS ATP5PD CA2 SLC39A5 TPSAB1 SLC25A26 SERINC2 MIA RBMX LITAF ARL6IP5 GUK1 CAMK2G LDHB H2AZ2 NDUFV2 ZMPSTE24 HEXIM1 NAA10 POLR1H HLA-F BCLAF1 FLOT1 SFT2D1 CEACAM6 ANAPC5 RBBP4 TMEM37 SFTA2 GOT1 AKR1C4 RFK NHERF4 TMSB10 LMAN1 CLIC6 TPM1 CSDE1 WASF2 GPS1 TMED2 EEF1G EDF1 AOC1 CDHR5 COX6A1 ASPH GNL3 FUOM PFDN2 ESCO1 PTP4A3 ZFAND6 ROCK1 LEPROT MRPS25 KRT8 SMC3 CXCL8 PLS3 SFXN4 RIPK2 FKBP9 NSMF S100A16 MRPL41 IFITM3 TCF25 FKBP10 SLC15A1 TMEM176B CYB5B TRMT112 DSTN CD55 KRT7 SNRPD1 BAZ1A SMIM22 HSPA1B PLAC8 ABHD11 MZT2B CDC5L MYO1C GALNT3 SRRM2 IQGAP1 OS9 YDJC IMPDH2 PSMA4 COPA RBCK1 ATP2C2 CLTB TMEM54 PPP1R10 COX6C MRPL15 NCOA7 FKBP1A ANAPC11 GCN1 ACHE CST3 HDAC1 ASL CASP8 PIGR DHX15 U2SURP GPAA1 MRPL57 TOP2A FXYD3 CYB5A UQCRH S100A14 SOCS4 MALL STAU1 B4GALT1 S100P USP14 SPAG7 GABARAPL2 POR DDX21 HIF1A UQCRQ PTGES3 PPP1R2 PTP4A2 ZNF593 PDXK CDH17 HLA-DMA SAT2 SNRNP40 KLF6 TMEM179B ABCF1 DNAJC15 C9orf78 PRSS22 MATN2 IER3 H2AC6 VAMP8 KNOP1 RAB3IP NAPG CCT2 SLC25A3 PCK2 RAB32 FAM204A ARID5B ANXA13 TSPAN8 SLC3A2 NCBP2AS2 POLR1D CD74 TBCC ALDH1L1 TCP1 RSRP1 CAPG WEE1 EBPL TSPAN1 SKP1 LAPTM4B WTAP CHD3 PPP1CA RNF145 CCDC57 IGLL5 BID ATP6V0E1 SUB1 KRCC1 JUND VDAC1 PRELID1 TSC22D1 ANKRD9 EIF4E2 C8orf33 TCEAL8 PRR13 SSNA1 SMIM24 PSMB10 TENT5A TM4SF4 CCDC47 VPS29 PAQR8 CD44 TRIM27 AP2M1 TAPBP RBM42 BACE2 MRPS11 FRS2 RPL35A BRI3BP MRPL37 WWP1 AP1S1 TBC1D15 TMEM120B PSMD7 RBP2 C11orf86 TTC3 DENR ZFP36L1 PGGHG FOXO3 BAIAP2L2 DDX5 MANBAL PLPP2 PPP1R16A STMP1 GALK2 CCDC85B EDEM3 ASS1 RNF43 MIEN1 ZNF511 LSM5 NUCLEOLIN SPCS2 HOOK2 ACAT2 S100A6 NSFL1C C1QTNF12 GALNT5 IMP4 UNC45A SRSF7 CNN3 SLC5A1 SMARCC1 SLC39A7 HMGB2 PPP2R3C HSP90B1 HNRNPU MUC12 C12orf57 COX20 DCTPP1 ZNF430 AKIRIN1 HOXB2 COX4I1 TMEM97 GLOD4 CHMP4C PSME1 RAP2B SNRPC RND3 EIF3K ARLN ARF1 PRAP1 LTBP4 QPRT H2BC12 CSRP1 PSMG1 REL NDUFC2 SRP72 DACH1 BLOC1S2 SAR1A PERP BLVRB NOTUM NR4A2 SDCBP2 GOLM1 CDHR2 JUN SSBP1 NOB1 DPY30 KIAA0319L CYP3A5 EXOSC4 CLIC1 TARS3 CDC42EP5 UBC AKR1B10 LGR4 AFG3L2 PNPLA2 MCM3 SH3KBP1 RPL37A STMN1 PAXX CYSTM1 NENF PSMC4 PDIA4 LGALS3BP YTHDF2 PRDX6 PHB1 IER5L APOA1 ARF6 VCP PAFAH1B3 HNRNPA1 NAA38 GHRL PILRB ATP5PO AHR KDELR1 IAH1 TUBA1B DCAF13 BNIP3 TRIM2 GSPT1 MUC5AC PYURF APMAP LRRFIP1 ANKRD36 GCNT2 EIF3H CLDN18 ANXA7 HM13 TXN FOXP4 GALNT7 RASSF7 GCNT3 FBXO34 TMF1 LAPTM4A ERH TMEM126A TPI1 CMSS1 MRPS33 CHLSN REEP5 GSTT1 TUBB4B ASCL2 FABP5 CEBPD RPL23A ARL5A ACE2 ATP5MC3 FXN CRK DNPH1 C19orf33 GOLGB1 SLTM PGK1 GSTP1 POMP CHMP1B DSG2 KLF4 SARAF YWHAB TAF11 PLA2G2A PRR15L NFIA PRRC2C RHOF TOB1 SOX4 HLA-DPB1 DPP7 ARHGEF16 MDH2 DST GOLGA3 CPM SOX9 TMEM230 SMIM26 COQ8A MRPL43 BAG1 AHCY EPHB2 HLA-C NOP56 HEXA DRAM2 FABP1 TFF3 ANXA2 GIT1 ATP5IF1 PSMC6 RPIA RPL36AL TMEM165 TNFRSF21 MAGED1 TAOK3 CDC42BPA PGAM1 TMEM147 GSDMB RBM47 KRTCAP2 FDPS PPP1R14B LTB TFF1 TYMP PPP2R1A PTPN2 NOL10 INO80C FRMD4B BAIAP2 CREB3L1 PTMS DUSP1 COTL1 TXNDC17 EIF3A HMGN2 HSD17B2 SELENOK CPNE3 SRSF3 R3HDM2 SFPQ EIF3L TOR1AIP2 LSM12 PSMG4 NR2F6 PRRG4 TIMP1 RARRES1 DNAJB6 STOML2 NANS MVP COX5B HLA-DPA1 TMEM258 VMP1 CFDP1 HNMT ATP5MJ PFN1 DNAJA1 PCBP1 ATP1A1 MPLKIP HERPUD1 SERPINA1 HSPG2 SRPK1 KIF5B PTMA HSBP1 HNRNPA3 MYL12A SLC43A1 APOA4 MT1G LGALS2 EIF1B RPL36A N4BP2L2 VARS1 TMEM192 PRPF40A TOMM22 HSD17B11 SULT1A2 GSTM3 SELENOM DHRS7 COX7A2 EIF4G1 ARPC4 TACSTD2 GADD45B SRGN PRELID3B MRPS16 MLPH CDCA7 SIVA1 EIF3M DPEP1 UBE2I PRDX5 PSMB3 ADAM9 HNRNPAB BZW1 OLA1 MRPL11 COX8A CENPW BMP4 DNAJB1 COPZ1 EI24 MESD HSPD1 GAPDH PSME2 SDHC HECTD1 ANAPC16 TMEM9B REEP6 PTRH1 ANG THOC2 RALBP1 BANF1 ERICH1 PSMB5 CHURC1 MOB4 ADGRF1 LDLR PEPD LYPLA1 SSB RAB34 VILL ADIRF CDC37 TNFAIP3 PRKCI PHB2 DDT KDELR2 ACP1 EPHX1 MARCKSL1 SRP9 EEF1D PTTG1IP RHOA REEP3 LSR THRA FIS1 SNX3 RBM25 REG1A ITPRID2 GTF3A ANKH SEPHS2 ETFA SRPRB MECOM SPRY1 CARD16 ALDH2 PLAAT3 SQSTM1 AURKAIP1 LRRC59 SLC35B3 SNRPB SDHD MLLT6 NDUFB2 ANXA5 CACYBP CHCHD7 MRPL24 FAM114A1 MIB2 TM6SF2 LSM3 JTB BRK1 ERLEC1 OSTC CAMK2N1 LEAP2 VDAC2 PFDN5 TUBB2A GGH ATP6V0B PDZK1IP1 STXBP6 DEPTOR SDF2L1 UQCRC2 COX17 TOP1MT DYNLL1 COPB1 MARCKS PMVK MGST2 DBI NDUFB3 CTSA RAB40B TNFRSF1A SULT1B1 GDF15 ACBD3 ERO1A RHOB MRPS15 ACADVL ATP5MG GPX4 TMEM106B UTP11 SMCHD1 UBL5 ILF3 MISP WDR46 LYRM1 STARD10 TJP1 UFM1 METAP2 PLAAT2 SLC25A5 RHOC YES1 LCN2 SNX6 FUT6 HSPA1A CD320 HNRNPC PRDX1 LMO7 NTMT1 CFAP68 CLOCK UBE2N BRD7 ACTN1 SLC39A1 GUCA2B H2AJ ATP5ME SBDS ZBTB7B YBX1 CIB1 DNAJC19 ATP1B3 CEACAM5 SDC4 RCN3 TINAGL1 IL32 NACA TMEM14B GSTM4 RIOK3 MRPL9 ACADS RGS2 LAMTOR1 MT2A CXCL3 HOXA10 DERL1 AGPAT2 HLA-DRA SLIRP RAD23A WHAMM IFITM1 EGR1 CNBP ADSS2 FAM120A MRPS21 IGFBP4 APEX1 PSMA3 LY6K KHDRBS1 UFC1 PDCD5 INF2 RRBP1 KHK LAMTOR5 GDA ICAM2 HLA-DRB1 TNFSF10 FBL PPP1R1B CUTA LMNA ADRM1 PSMA5 SNRPA1 SNRPE PRP4K DDX18 APPL2 SLC35E3 HSP90AB1 KRT18 TAF1D WNK1 DMAC1 CCL15 RCN2 POLR2I GADD45GIP1 MYO15B IER2 RNF114 MRPS18A HMGB1 NELFE CDC50B XBP1 BBX MRTO4 LPIN2 TPD52 EIF3F RAC1 BZW2 CLNS1A RIDA EMP2 CD2AP MAPK6 ENO1 SCP2 SUCLG2 PLOD3 FERMT1 PLA2G10 TCEAL4 MORF4L2 NOP10 AGR2 MSRB2 RPL27A EXOSC1 CALM1 CMPK1 MYO1A ERP44 CEBPZ CTSD SELENOP CLCN3 TFF2 ARMC1 ELOC TIMM13 GDI2 UQCRB NIFK ACAA1 POLR2K PABPC1 NMT1 TMEM50B IFI27 WDR1 TMEM106C SLC38A2 ALDH3B1 ALKBH7 CPSF6 ETNK1 GPA33 PSMB7 MTDH ERAP2 SMIM30 COMTD1 CNOT7 CHRAC1 MYO19 DAG1 TMEM59 TUBB NEBL CYP2D6 DAP3 DEPP1 EZR AIFM2 ATP5PB HDLBP FOS RER1 CCL20 AGR3 SI ECI2 SSR2 TMED9 PDXDC1 SPCS1 ID3 RPS23 BLOC1S1 LRRC1 VPS26A MUC13 NDUFA5 TMPRSS15 HSPE1 TM4SF20 HSPB1 TM4SF5 SEC11A SSR3 HOXB4 ATP5MK GATA6 EIF6 MAEL GSTA1 GFPT1 S100A4 JPT1 MTCH1 H4C3 OCIAD2 COXFA4 YIF1A TTC36 RAB21 SORD ANKLE2 SUMO1 ARHGAP18 ASAH1 METAP1D SERBP1 EPHA2 YWHAE MYDGF MGLL H3-3A MRPS28 RAB5IF GRINA SRD5A3 SLC28A2 MAPK1IP1L CCT3 IDH1 MRFAP1 METTL1 CTSZ EHF ANAPC13 NRCAM SPR ZNF706 ACSL3 SPINT2 MRPL52 TAF9

Column: CTM2-15-e70319-s013.xlsx-Research_to_compare-Cheng_X_2024
Genes (275): C3orf85 HLA-DRA FABP2 GSN BTF3 C6orf58 FYB1 PTGS1 RIDA HMGN2 ATP4A EPCAM TMED6 EEF1B2 S100P MUC2 ADH1B ADI1 IRAG2 LGALS9B TRIM50 DGAT1 EEF1A1 ALB GKN2 SH2D6 MS4A8 APOC4 PIGR TPSG1 ALPI UQCRB PGA3 SLC6A19 UBE2C SLC5A5 IGFBP5 MLPH RNASE1 PHGR1 HMGB2 VTN CYP2E1 NME1 GDA RBP4 BICDL1 C12orf75 FABP1 CLDN15 PCSK1N COX6C TXN UQCRH PPIA AMBP ATP5MF ATP4B HCK HINT1 MUC6 VILL STMN1 AGPAT2 ACTB REG1A DCXR CLDN18 PCK2 BEX1 TM4SF20 PDIA2 RFLNA CHGA MT1X CCNB1 PEBP1 GKN1 SOD1 AHNAK CAPN8 IL32 HP PGA4 CPE S100A1 MUC13 GAMT C8G PTTG1 MALL YBX1 ITLN1 C16orf89 PIK3CG CES2 CHCHD2 ANKRD36C APOE MT2A S100A11 SMIM24 CRIP1 GSTA1 SGSM3 PLTP CKS2 SULT1C2 AQP5 DDT CLDN3 RAN ATP5MK ALDOB MUC3A SPINK4 RGS13 APOC3 SULT1A2 BMX TESC SCGN GAPDH TFF1 FMN1 FGG KIT CBLIF ASS1 AGXT ATP5MC2 PGC SH2D7 LTF MUCL3 MIF FGA TAS1R3 SI HOPX DUOXA2 TUBB CYP2D6 CA2 SYTL2 IFITM3 HRG FGB BCAS1 SCG5 H2AZ1 ATP2A3 SPIB AVIL ADH4 HSPE1 GATM CENPW LGALS9C AHSG CYP3A4 PCLAF GPX2 RACK1 KCTD12 CLDN7 CD74 KCNE2 PSCA ADIRF PAM PRAP1 ALOX5 CDHR5 PLCG2 FUT9 CRYBA2 MYO7B LRRC26 VSIG2 RBP1 ANPEP MUC1 CHGB CYB5A GNMT MKI67 SCG2 COX7C PABPC1 B4GALNT3 APOA1 EEF1G ADH1C ESRRG APOH PSTPIP2 PGA5 UCP2 DDX60 WFDC2 B4GALNT4 LIPF TRPM5 ALDH3A1 APOC1 CLDN4 KLK1 TMPRSS15 APOA4 FTL SCG3 MT1F NACA ATOH1 SERPINA1 LY6H FXYD1 REP15 ORM1 SNRPD2 HMGA1 FEV NME2 TFF2 SELENOP FMOD AKR1C2 MIEN1 ADH1A EPS8L1 APOA2 VSIG1 PLCB2 SNRPF MTTP HPD SLC5A1 PSAPL1 RASEF DUOX2 HSPD1 TTR BCHE FKBP1A MUC5AC GHRL PCK1 COXFA4 ABLIM1 CLCA1 SNRPD1 APOC2 TMSB10 POU2F3 TUBA1A S100A10 TAMALIN ANGPTL3 CKB TPD52L1 ABCC5 HSP90AB1 ANXA2 ACSL5 CPA2 APOB MUC17 CHIA CAPN9 MATK HLA-DRB1 HEPACAM2 MYO15B RBP2

Column: CTM2-15-e70319-s013.xlsx-Research_to_compare-Tan_Z_2024
Genes (49): SUCNR1 PCK1 SI PTPRN KCNK16 ANO7 HLA-DPB1 HLA-DRA TMPRSS15 REG3A FABP1 SHISA6 PRKAR2B FSIP2 MUC6 MYO7B CDH17 EFEMP1 CCKBR KANK4 HMGCLL1 NOTUM SLC5A5 A4GNT ANPEP LCN2 SYNGR1 TM4SF20 VTCN1 NKX6-2 ONECUT2 REP15 CAPN9 AQP5 REG1A SLCO4C1 UNC80 DPP6 PSAPL1 LTF LGALS9B HPN CASR SERPINA3 FABP2 SCGB3A1 BICDL1 LGALS9C KCNT2

Column: CTM2-15-e70319-s003.xlsx-Antibodies-mIF
Genes (18): SOX4 RAC2 GAPDH PLK2 EGR1 CD8A AKT1 MUC6 MUC1 FN1 CXCR4 TFF1 EGFR PIK3R3 DCN HES1 PLXNB2 ATF3

Column: CTM2-15-e70319-s003.xlsx-Primers-Unnamed_0
Genes (24): CSRNP2 EGR1 DCN RASL11A NR4A1 RND3 COL1A1 CXCL12 FN1 ATF3 SFRP1 HES1 IER3 EGFR PIK3R3 WNT2B RSPO3 SOX4 PLXNB2 FAP TAF4B DPYSL3 IGFBP6 PLK2
